Source: Rummagene, which extracts columns of genes from supplementary tables. Genes are given as human symbols even where the study used another organism, and not in the table's order.

Genes (13): MT-ATP8, MT-ND1, MT-CO2, MT-ND4L, MT-ND3, MT-CO3, MT-ND5, MT-ND4, MT-ATP6, MT-CO1, MT-ND2, MT-ND6, MT-CYB
Column: animals-13-00531.nxml--Gene_Region
Caption: (+0.1161), indicating that A and C were marginally more numerous than T and G (**Table 2**)  Composition and skew values in different regions of mitochondrial genome of Huaibei grey donkeytRNArRNAND1ND2ND3ND4ND5ND6ND4LCOX1COX2COX3ATP6ATP8CYTBD-loopOverall

Paper: PMC9913526
